Gene lists read by software from the paper's tables and supplementary files (Rummagene). Names were converted to human gene symbols, whatever the organism studied; row order is not kept.

Genes (6): AR, BSG, UCK2, DKK1, GPI, DOLK
Column: sensors-20-02840.nxml--Date
Caption: consistent with the assumptions, whether the applied interpolation procedures led to the expected results (**Table 2**)  A comparison of geostatistical methods, green– best results, red– worst results16.03.2015OKRBFUKIDWDKSKGPI17.03.201518.03.2015KD

Paper: PMC7284842
